Paper: PMC10750078
Gene lists read by software from the paper's tables and supplementary files (Rummagene). Names were converted to human gene symbols, whatever the organism studied; row order is not kept.

Column: mmc1.xlsx-LD_expansion_eQTL-Unnamed_5
Caption: Supplemental File 1
Genes (562): TRAK1, DCAKD, CFAP61, NCOA1, ZNF165, CBFA2T3, BAIAP2L1, STK17A, SPC25, ZNF843, SURF6, FEM1A, C1orf226, H2BC5, CCDC158, IL10RB, BRK1, ZCCHC24, DHRS11, HOOK2, AGER, ARHGAP42, POLR1H, TFAM, GBA1, PEMT, HTR2B, SLC25A51, ARL3, RAI14, TBX20, STRIP2, TMEM50B, MFHAS1, PXN, MAPRE1, SERHL2, FADS2, FAM13B, NIPSNAP1, SEC24C, SF3A3, DNMT3B, CDK10, ERBB2, ANO7, FNTA, DMGDH, C1QTNF4, TCEA3, SNRNP35, B3GNT2, VPS29, NR4A3, ZBTB38, CYB5R3, TSKU, IQCE, SLC25A27, CAPN12, BACE2, KCNJ2, TXK, PTCH1, FCGR2C, VAMP2, FAM178B, CALR, FANCA, KANSL1, ROGDI, VARS2, FAM78A, ENO1, CASQ2, EHD3, NOS1AP, SRR, SDCCAG8, FADS1, LCA5L, SGIP1, FIBP, AFMID, ZNF391, FGF7, BORCS7, TRIM8, CCDC122, TYRO3, NCR3LG1, IP6K2, CLIC4, TSNAXIP1, WT1, TNFRSF1A, SLC45A2, WDR73, TMEM252, MRPS21, NUDT2, TMED4, CHRNE, TARS2, LRCH1, HSD17B14, MAPT, TGFBRAP1, RCCD1, ATP8A1, VPS53, TDRD6, ACTR10, HYAL1, IFFO2, CACFD1, SPTBN1, NSF, C1orf115, OR2H2, SYNPO2L, NPPA, IDH2, FIGNL1, MTRFR, CAMK1D, NUP133, PDLIM4, TBC1D7, RERE, PKDCC, BTN3A1, EEF1AKMT2, VILL, BTN3A2, RPL13, BAK1, GNA12, SNX32, DESI1, NEIL2, TBC1D23, RASIP1, C17orf107, RHBDD2, TNPO2, CAV1, THBS3, DMAP1, HLA-DQA1, ZNHIT3, ARHGAP27, COLEC10, ACKR3, PEF1, PFDN1, CTC1, SLC4A11, SOCS5, FOXP4, NOSTRIN, PLCD1, CLCNKA, SP5, LRRC37A2, GALNT2, CCDC92, PSME4, SQLE, CEACAM21, ACP2, ARHGEF19, ZNF322, PSD3, GPR157, ATF1, BHMT2, BMPR1B, RAD1, PPIL3, BNC1, BHLHE41, SLA2, PPP1R11, A4GALT, FAM219B, RPS18, MSL1, VPS33B, PLCD3, EFNA3, PRELID3B, THSD7B, SURF1, ADAMTS7, BRI3, FHL3, SNX13, RNASEH2B, ABCC8, GATAD1, AMZ1, ARL6IP4, LIPA, CLCNKB, B4GALT6, LRRC37A, ZBTB1, HLA-C, RPP25, B3GALT2, TRMT61A, ILRUN, PNMT, ALPK3, CTDSPL, SMG7, DDIT4L, CD36, GLOD4, IK, PHF2, C15orf40, IP6K3, FUT2, MAP4K4, MEI1, FDFT1, ZNF500, PPP1R1B, NINJ1, ATPAF2, SOCS4, RALGPS2, DCBLD2, SRP19, MBD4, RRP15, AKNA, HLA-B, IFNAR2, CLDN23, ESRP2, MAMSTR, NAV1, MYH11, SF3A1, P2RX4, RGS6, SPMIP6, SMIM19, FLACC1, GCK, FEZ2, CSK, TCF19, NPR2, PLEKHM1, ABO, GOLGA6L10, UBOX5, SWAP70, AGAP5, B3GNT7, TIMM44, NNT, POLE4, RBM38, PMEPA1, OLFM2, C16orf86, RPN1, ZKSCAN3, ATP13A3, ZSCAN26, RNF39, FBF1, COX5A, ABHD17C, NECTIN2, ARL17A, GPAT2, SPG7, KANK2, ARFGAP3, KMT5A, H3C6, HLA-G, PSORS1C2, GCDH, PGAP3, ADI1, SNCAIP, SCAPER, CASP8, STBD1, ATP5F1E, MYO9B, RCAN2, ZNF607, ITSN1, OAF, NUDT16L1, HOOK3, PITX3, ACAD10, PRCD, NRTN, PACRG, B4GALNT3, IGSF9B, TRIM65, ACTN2, PSMG1, CMSS1, IRF1, REV3L, JPH2, SPATA33, TBPL1, CTSB, CCHCR1, PIP5KL1, TREH, KCNJ5, ADD3, ADAMTSL4, VMA12, WDR46, VDAC2, PPIF, PXMP2, PROK1, AOPEP, NDUFS2, AACS, IZUMO1, CENPU, HSPB7, TNFRSF11B, ARNT, NARS2, REEP3, TJP2, PPP1R15A, COMMD7, SLC45A1, PEX7, HPS1, BLTP3A, CALM2, FCGR2A, FAHD2B, H2AC8, CLU, HLA-DQB2, CHRM2, DDX55, C1QTNF7, SFXN2, CTSS, DDX6, L3MBTL2, CAV2, PLAU, IFT122, CUL4A, UTP11, TULP2, EXOC4, ALDH2, DDR1, HLX, SLC12A4, WDR59, VSTM4, TPCN2, SPON1, TMEM116, OGFOD2, SIK3, RBM6, ULK3, MADD, PRMT7, PLPP7, PIANP, ACAD9, GGNBP2, EHBP1L1, FCRLA, KYAT3, MYOZ1, GRAP2, KLK10, ZNF664, ZSCAN16, LACTB, L3HYPDH, MEF2D, RAB40C, BARD1, UBN1, EFNA1, MTMR3, REEP2, COX6A2, TMEM97, PKP2, CRIM1, TFPI, ADD1, DLK1, EIF5, CYFIP2, MAEL, ITPRIPL1, GBA2, DNAJC9, PACSIN3, LPAR2, ABLIM2, CYGB, EXOSC6, LY6G5B, POMZP3, SH3RF3, BTN2A1, GRB14, TMEM8B, DAPK2, SLC68A1, HAPLN4, SRA1, ACBD4, CABLES2, EEFSEC, NELFCD, HLA-A, POFUT4, AS3MT, TULP1, CEP170, OLFML3, FBXO34, CASKIN1, TMEM17, POU5F1, NQO2, WDR6, LGALS1, NMT1, PIEZO1, SPIRE2, C19orf44, ADAM19, CLDN10, MRPL33, SLC25A26, MFN2, PLEKHA4, PCSK6, LPL, SLC2A12, GBP3, HMGN4, PPP1R3C, MYO18A, TC2N, SNRPC, FBXL22, CEP41, TM6SF2, MDK, CKB, IGF1R, SPAG7, PYROXD2, ITPA, EMC1, TICAM1, DUSP29, STRADB, ASCC2, HACE1, BTN3A3, EHD4, HSD17B13, ANKRD13B, DGKG, MTSS1, DOK4, CCDC157, NPR3, MICA, ZNF362, CDC123, ADCY5, TRAPPC4, LRPPRC, PHGDH, GAPVD1, LRGUK, ACTN4, ECM1, IQCJ-SCHIP1, CSTPP1, MRM1, SERPINB6, ADSL, SKIC2, UBAC2, ZFP57, PSORS1C1, SPARCL1, TMEM184B, CDK2AP1, LRATD2, CASP3, ADRA2B, GNB4, PPM1E, HLA-DQB1, SLC44A3, AMACR, MAPK1IP1L, LSG1, PRKAR1A, SCAMP5, RNF215, MYO19, PLA2G6, MGRN1, EMILIN3, LEMD2, ANKRD36, TMEM258, CLCN6, HOMER2, UNC45A, TOM1L2, TOP2B, CILP2, ATP6V0D1, RAD9B, PPCDC, ZC3H11B, DOCK7, ABCB9, ECT2L, C4A, FAM89B, TSPAN33, LCAT, MPHOSPH9, HFE, MICB, POLDIP3, GNLY, PGS1, ARHGEF39, LRMDA
